Paper: PMC3105349
Source: Rummagene, which extracts columns of genes from supplementary tables. Genes are given as human symbols even where the study used another organism, and not in the table's order.

Column: v1.xml-Table_2-Disorder
Genes (17): PNPT1, PDYN, CACNA1A, PRKCG, ATXN7, TWNK, ATXN10, FGF14, TTBK2, ATXN1, PPP2R2B, TBP, SPTBN2, EEF2, TMEM240, KCNC3, AFG3L2
